Paper: PMC13772456 (part 7 of 12)
Gene lists read by software from the paper's tables and supplementary files (Rummagene). Names were converted to human gene symbols, whatever the organism studied; row order is not kept.

Column: 12957_2026_4546_MOESM3_ESM.csv--Unnamed_74
Genes (111): ABHD2, ADGRL3, ADRA2A, AGAP2, ALOX5AP, ARHGEF10L, ARHGEF4, BCKDHB, BICDL1, CACNB1, CCDC121, CCL26, CFAP418, CHURC1, COX6C, DBH, DDX18, DNAJC19, DPEP2, ECSIT, ERCC6, EXO5, FAM131C, FDXACB1, FERMT2, GGN, GLE1, GNPTAB, GRAMD4, GTPBP2, HCST, HTRA1, IFT38, IL6R, ITM2A, JDP2, JMY, KAT2A, KDF1, KIF19, KMO, LAIR1, MACC1, MINPP1, MLH3, MON2, MRAS, MSRA, N4BP2, NLRP1, NT5C2, ORC5, OSGIN2, PACS1, PGAP1, PGLS, PPM1K, PRC1, PRKAR2B, PRND, PRSS36, PSMG2, PXYLP1, RANBP1, RASA1, RFC3, RHOV, RNF113A, RPL10, RPS16, RPS9, RTL8A, SLAMF8, SLC35B3, SLC44A2, SNTB1, SNX16, SPATC1L, SPECC1L, STEAP1B, STX3, STXBP5, SUPT7L, TBC1D14, TBK1, TCEAL1, TCTN1, TIA1, TIGD3, TLE4, TMEM233, TMEM248, TMEM263, TMUB2, TOGARAM1, TPR, TRIM65, TRMT1L, TUG1, UBE2L5, VTI1A, WDSUB1, WEE1, WNK4, ZMYM3, ZNF282, ZNF577, ZNF592, ZNF768, ZNF879, ZYG11B

Column: 12957_2026_4546_MOESM3_ESM.csv--Unnamed_75
Genes (120): AARS2, ADO, ANKAR, ANKRD23, ANKRD45, ANKRD6, ARHGEF19, BAZ2A, BTN2A2, C16orf54, C18orf32, CAMK2D, CAVIN2, CBARP, CCDC138, CCL5, CDK17, CHURC1, CPAP, CYP7B1, DDX56, DEGS1, DESI2, DNAJA3, DNAJC3, DUOX1, DUSP16, EID1, ERO1A, FAM3B, FANCC, FBXO33, FLG, FLVCR1, GGT5, GIGYF2, GPAM, GPBAR1, HSPA4L, ISLR2, ITPR1, KAT6B, KDM3A, KL, KLF9, KPNB1, KRABD4, LAPTM5, LIAT1, LRRC14, LUC7L2, MCM4, MOCS1, MOV10, MRTO4, MSI2, MSL1, MTHFSD, MYO15B, NAF1, NDUFA5, OTUD3, PDSS2, PHC2, POLG2, POP4, PRKAR1B, PRSS23, PTPN7, PYGB, RAD23A, RASSF8, RCC2, RIOX2, ROCK2, RPL32, RPL39L, RPS6KA4, SCGB1D2, SENP5, SIGLEC1, SKP1, SLC25A17, SLC39A6, SLC5A3, SLC71A1, SLIT2, SORT1, SOX15, SOX17, SSBP3, SUN2, TAGLN2, TBC1D31, TBCA, THBS2, TLR5, TMEM237, TMEM273, TMEM64, TMOD2, TNFRSF10A, TOP2B, TRAF1, TREX2, TWIST2, UBA52, UBE2V1, VRK1, VWA5A, XPO7, YAF2, ZDHHC13, ZNF182, ZNF213, ZNF404, ZNF546, ZNF595, ZNHIT6, ZSCAN21

Column: 12957_2026_4546_MOESM3_ESM.csv--Unnamed_76
Genes (98): ABHD17C, AGBL3, AGER, ARAP2, ARHGEF25, ATXN7L1, BKGD, BLVRA, BOD1L1, BOLA2B, C8orf82, C9orf85, CA5B, CCDC78, CCNJ, CD84, CDON, CEP63, CHML, CHPT1, CSF2RA, DCAF5, DDX52, DENND10, DHX32, DNAJC14, DYNLT1, FABP5, FAM161B, FBLN5, FBXO33, FECH, FEZ2, FOXN2, FOXRED2, FPR1, FRG1, GEMIN5, GLA, GYG1, GZMA, HAUS8, HPGDS, HSD17B13, IFT54, ING4, ING5, ITGA7, ITK, KRT81, LEKR1, LILRB2, LPCAT2, MLKL, MN1, MOAP1, MRPL52, MS4A4A, NCBP2AS2, NFE2L3, NFYB, NINL, NIPA2, NIPSNAP2, P2RY6, PINK1, PLAG1, PRKAG1, PROX1, PTPN12, QARS1, RBP1, RMND5B, RPL11, RPS20, RSKR, RUNX1, SAXO6, SCRN3, SEL1L3, SEMA3F, SESN1, SLC25A12, SMPD3, TAF10, TCEAL7, THOC6, TIPIN, TMCO4, TRAPPC6B, TXNRD1, UHMK1, YWHAH, ZNF16, ZNF331, ZNF662, ZNF697, ZNF790

Column: 12957_2026_4546_MOESM3_ESM.csv--Unnamed_77
Genes (106): ANKRD44, ARB2A, ARF6, ASAP1, ASCC1, ASMTL, ATG3, ATP6V0E2, ATXN10, BBS7, BCL2L2, CACTIN, CAMSAP3, CCDC28A, CCDC32, CCDC6, CCN5, CDK5RAP3, CDKL3, COG5, CRNKL1, CROT, CST6, CXCR3, CYC1, CYLD, DBN1, DPEP1, DPH7, DSC2, DSCC1, DUSP12, ECD, ERCC6, ESD, FADS2, FAM86B2, FANCB, FCGR1A, FIGNL1, FZD6, GALNT12, GOLGA3, GON7, HAPSTR1, HEBP2, HPDL, IFT57, KDR, LAMP5, MAP3K13, MBTD1, MBTPS2, MRGPRX3, MSL2, MTFR1L, NDUFV2, NEU1, NPAT, OTUD7B, PARM1, PDLIM5, PEX26, PHLDB1, PIK3R1, PLBD1, PRAG1, PRTFDC1, PSMD3, PTGDR, RAB27A, RAB39A, RALGAPB, RCL1, RIPK2, RNF39, RPAIN, SAP30, SIGLEC12, SIKE1, SKI, SLC35A3, SLC5A4, SNRNP25, SNW1, ST7, STAT1, STRADA, TBC1D10C, TEC, TFAP2A, TFR2, THEMIS, TMEM144, TMEM150B, TMEM17, TMEM35B, TMX1, TRIM6, TWIST1, UBASH3A, WDR26, XTBD1, ZFP1, ZG16B, ZNF585B

Column: 12957_2026_4546_MOESM3_ESM.csv--Unnamed_78
Genes (112): ABCD3, ACHE, ACVR2A, ADGRE5, AGFG2, AK6, ANKRD35, ARHGAP28, ARL6IP4, ATAD1, ATF7-NPFF, BBS5, BDH2, BRIP1, C22orf39, CAPN7, CCDC30, CCER2, CCT5, CD8B, CDKN1B, CDX1, CEP70, CIAO2A, CNOT4, CNST, COA1, CRYBB1, CWC15, CXCL14, CYRIB, DCAF5, DMAC2L, E2F2, ERLIN1, ERN1, FAM78B, FANCE, FATE1, FBXO31, GDF9, GEN1, GPAM, GRINA, GTF2F2, HID1, HINT3, HLA-DMB, HOMER1, HRCT1, HSF4, IER3IP1, ISG20, ITPR2, LMLN, LRRC63, LYL1, MB21D2, MCU, METAP1, MGAT2, NKRF, NME4, NOP53, NUMB, PACRGL, PALM3, PAM, PDK2, PGAP1, PITPNB, PPL, PPM1F, PRKAB2, PTGS1, PTGS2, PTPN14, RND3, ROMO1, SERPINB6, SETD1B, SFSWAP, SGTB, SIGLEC14, SLC29A3, SLC61A1, SMIM24, SNAP25, SNN, SREBF1, ST13, SVIP, TAL1, TBC1D17, TMED10, TMEM154, TNFSF18, TRIM4, TTC22, TUBB4A, TYW3, UBXN8, URI1, VCAM1, VNN2, VPS37D, ZBTB18, ZMAT3, ZNF396, ZNF581, ZNF813, ZNF862

Column: 12957_2026_4546_MOESM3_ESM.csv--Unnamed_79
Genes (102): ACADSB, ADCK5, ADK, ALS2CL, BSCL2, CAPN2, CARMIL2, CAST, CEBPZOS, CENPK, CKS1B, CLDN20, COX14, COX7A2, CYP20A1, DCAF1, DENND1C, DHPS, DHX32, DIPK2A, DNHD1, EIF4A2, ELAVL1, ELOC, ELOVL7, ERLIN2, FAM228B, FARS2, FBLN1, FLOT1, FRMD6, GHR, GLUD2, GON7, IGSF6, IRAK1BP1, KCNN3, KCTD2, KLF3, KRT80, LRRC74BNL, LUC7L, LYPLAL1, MARCHF8, MLH3, MLLT10, MMACHC, MOSPD1, MRFAP1L1, MRPL42, MYH7B, NCOA3, NRG3, OCA2, PABIR2, PADI2, PCDHB15, PDCD1, PDGFB, PHLPP1, PLEK, PLEKHO2, PMAIP1, PPEF1, PPFIBP2, PPP6C, PRPF38A, PSMA2, PVR, RAB2A, RABL6, RASGRF2, RBFA, RHBDL2, RPS3, RPS6KC1, RSRC1, RTL6, SGPP1, SGTB, SH2D3C, SLC30A6, SNX2, SRP54, TBC1D7, TEKT3, TGIF2-RAB5IF, TIMM22, TRAFD1, TTI2, TTLL1, UBD, UBE2E2, UNC45A, UNC5C, USP53, VEGFC, WNT10A, YAF2, ZMYND15, ZNF274, ZNF75A

Column: 12957_2026_4546_MOESM3_ESM.csv--Unnamed_80
Genes (105): ABHD14B, ALDH3A1, ANKRD33B, ARMH3, ARSK, ARV1, AVPR1A, BCLAF3, C11orf91, C18orf54, CAST, CCDC126, CCDC154, CFAP69, CTNND1, DBF4B, DCBLD2, DCSTAMP, DDN, DENND3, DYNLL2, DZIP1L, EIF5A2, ELAPOR2, EXOC6, FOXD2, FYN, HLTF, IL24, ING5, IRF2BP1, KCTD7, KPNA1, LHFPL3, LRRC37A2, MALL, MFNG, MIPOL1, MPND, MPP7, MRFAP1, MSS51, MYH3, NADK2, NINJ2, NKG7, NOL4L, NUDT16L1, NUMB, ORMDL2, PALM3, PAPSS1, PDCD1LG2, PDE3B, PGBD4, PINX1, PLA2G4A, PLA2R1, PNCK, PNO1, POLR3E, PRG4, PRH1, PRKCB, PRR14L, PRSS51, PTS, PUF60, QSER1, RAD51AP1, RADX, RBPJ, RGL4, RILPL2, RPL38, SETD3, SLC26A2, SLC45A1, SMCO4, SPDYE12, SPOCK2, SPRY2, ST6GALNAC6, STAC, STAT4, SULT1A1, SYDE2, TCEAL8, TCP1, TMED8, TMEM121, TMEM45A, TP63, TTC38, UBR7, VPS50, VSIR, WRAP53, XPR1, ZBTB14, ZFR, ZNF251, ZNF34, ZNF571, ZNF610

Column: 12957_2026_4546_MOESM3_ESM.csv--Unnamed_81
Genes (97): ADGRB2, ALG10B, ALG3, ARSK, ASCC1, BCAP29, BST2, C22orf23, CALM1, CARD14, CCDC122, CCDC77, CD163, CENPS-CORT, CENPT, CEP128, CEP85L, CHIC1, CHMP1B, COL8A1, COX15, CPLANE1, CPOX, CXXC1, DDX1, DOP1B, ENOX2, ERMARD, FAIM, FAM131C, FHIT, FMO5, G6PC3, GLYCTK, GPR171, GPRC5C, GPT, HBEGF, HIF1A, HLA-DQA2, HOXC6, HSPA8, HSPB1, IDO1, INHBB, IRGQ, KIAA1143, KLHL25, KLHL3, KLHL6, LEPR, MAT2B, MGST2, NTN4, NUCB1, NUP50, OSCP1, PAAF1, PCMTD2, PLEKHA5, POLR2F, PPA2, PPARD, PPHLN1, PRKCA, PRKCH, PRR4, PTPDC1, RBM42, RDH10, RPLP2, RPS13, S100P, SCML1, SERPINA1, SGPP1, SIRPB1, SLC25A43, SLFN12L, SRPK2, STEAP2, TMCO1, TMEM229B, TMEM81, TOPBP1, TPST1, UACA, UAP1, VAV1, VSIG8, VTI1A, WHR1, ZC3H12A, ZFP1, ZNF329, ZNF600, ZNF789

Column: 12957_2026_4546_MOESM3_ESM.csv--Unnamed_82
Genes (97): ABCC10, ABHD14A-ACY1, ALG3, APEX2, ARHGEF26, ATP1B2, ATP6V1G1, BARD1, BAZ2A, BBS12, BHMT2, C8orf58, CALML6, CBX6, CD86, CEBPA, CENPL, COL11A1, CTBP2, CTR9, DAAM1, DMPK, DTWD2, ECHDC2, EFCAB7, EVI2A, FAM168B, FRA10AC1, GAL3ST4, GK5, GTPBP6, HDAC5, HM13, HMGCR, HTRA3, IFI27L2, INPPL1, ITPRIPL2, KIAA1191, LDB2, MCL1, MFN1, MLXIP, MRPL57, NKAP, NPHP4, OCIAD1, OLA1, P2RY10, PAX6, PDZD2, PEX2, PIAS3, PIK3R4, POU2AF3, PRR16, PTPN7, RAB22A, RAET1G, RASGEF1A, RPL3, RPL37A, RPS24, S1PR5, SAMD1, SCPEP1, SLA, SLC10A6, SLC25A13, SLC25A6, SLC26A11, SOS2, SPA17, SPRR2D, TBC1D16, TGFBR3, TINAGL1, TMEM178B, TMEM91, TRAF3IP2, TREX2, TRIM22, TXNL1, UBL3, UBR7, UTP14C, WDR81, XKR9, YY2, ZBTB10, ZC3H7A, ZNF148, ZNF385A, ZNF410, ZNF579, ZNF655, ZNF665

Column: 12957_2026_4546_MOESM3_ESM.csv--Unnamed_83
Genes (96): ACAD10, ADGRB2, AKR1B1, APBA1, APLF, APOBEC3A, BAK1, BRCA1, BRK1, CCDC34, CCNDBP1, CD72, CDH19, CELSR2, CENPQ, CERKL, CFH, CLASP1, CLDN4, COPE, COX6C, CRTAC1, CYP20A1, D2HGDH, DCAF6, DENND10, DIRAS3, DKK3, DOCK1, DTD2, DTWD2, DTX2, ELMO3, ENDOU, FAM76B, FSTL1, GMFG, GPAA1, GTPBP8, H1-3, HIF1A, IDH2, IGBP1, IRF5, ITK, KIRREL1, KLRD1, LRCH1, MAFF, MAG, MED30, MFSD1, MPPE1, MPPED2, MXI1, NRROS, NUBPL, NUP155, PHLDB2, PIK3R5, PIK3R6, QSOX2, RANBP10, RARS2, RBM28, RBM45, RPS7, SCIMP, SERTAD1, SETSIP, SIDT2, SMPD3, SORBS3, SPG7, SPTY2D1, SS18, SYNPO2, TARBP2, TBL1XR1, TM7SF2, TMEM256, TNF, TNFAIP2, TOMM40, TRIM62, TTC8, TTLL7, UBA7, UQCRC2, USP42, VAMP7, YWHAZ, ZFP69, ZNF235, ZNF599, ZNF783

Column: 12957_2026_4546_MOESM3_ESM.csv--Unnamed_84
Genes (95): ABHD10, ABRAXAS1, AGPAT2, AMMECR1, ANKRD7, ATP5MG, BCL2, BEND6, BLK, BRI3, C20orf204, C21orf58, CELSR3, CFL1, CHD2, CLCN5, CLEC7A, CLTB, COQ7, CSNK2A3, CYBC1, CYFIP1, DENND6A, DEPDC1B, DIAPH1, ECD, EFCAB13, ENTPD7, FEM1C, GABRR2, GPR155, HAND2, IFITM10, JADE1, LAG3, LARP6, LCA5, LILRA1, MAP3K11, MARCHF6, MARK1, MCU, MRPS25, MRPS27, MTHFD1, MTMR8, MYEF2, NCKAP1, NCOA1, NIN, NOP9, NSMAF, OTUD3, PHPT1, PLXNA1, PPA1, PPP1R2, PRKDC, PRR5, PSMD10, PTGIR, RDH12, RFC4, RNF39, RPS6KA5, SEMA5A, SETBP1, SIRPB2, SLC6A12, SLC6A15, SMIM45, SMPDL3A, SPATA7, SPDYE5, SPIRE2, SRSF5, SURF4, SVBP, SYNPO, TBC1D10C, TENM4, TOP3A, TRIL, TRIM13, TRIM51, TSLIG2, TSTD1, UPF3B, VPS41, WNT3, YES1, ZFR, ZNF395, ZNF780B, ZNF875

Column: 12957_2026_4546_MOESM3_ESM.csv--Unnamed_85
Genes (81): ADK, ARHGAP44, ATAD1, ATP10A, ATP5PF, BMP8B, C19orf73, CARM1, CEACAM4, CEP290, CFB, CIPC, CPSF3, EIF1AD, EIF4EBP2, EPAS1, ERGIC2, FAM220A, GALK2, GLT1D1, HOXB3, HOXD13, HPS3, IQGAP3, ITPRIPL1, KDF1, LIPT1, MALT1, MBLAC2, NCF4, NLRC4, PCMTD2, PGRMC1, PIGX, PIK3AP1, POLR2K, POU2AF1, PSMC1, PTGS1, RDH11, REM2, RHCG, RHOBTB2, RPS2, RPS27A, RPS28, RSKR, SCML2, SEMA3C, SERPING1, SLAIN2, SLC22A15, SLC7A5, SMIM10L2A, SOS2, SP140, SSH3, STRBP, STX7, SYNE1, TBC1D22A, TMED7-TICAM2, TRAPPC6B, TRIM46, UBXN2B, UNC5B, VARS2, WHRN, WIPF2, XYLB, ZDHHC18, ZFP2, ZNF236, ZNF414, ZNF596, ZNF639, ZNF721, ZNF841, ZNF850, ZSWIM7, ZW10

Column: 12957_2026_4546_MOESM3_ESM.csv--Unnamed_86
Genes (97): AAAS, ACBD6, AGO2, ALCAM, AOAH, ARHGAP23, ARMH3, ATP7A, BATF3, BCAS4, BCDIN3D, C1R, CFLAR, COX18, DDB1, DENND1C, DNAL1, DNPH1, DUOX1, FAM124B, FAM168B, FBXL8, FEZ1, FTL, FXYD7, FZD1, GMNN, GPATCH1, GPRIN3, GRB14, HACD2, IDE, IFT22, IGFL2, INO80D, KBTBD2, KCNAB3, KLK14, LAMP2, LDAH, LSM6, LUC7L, MARCHF8, MATCAP1, MBNL2, MMP9, MRPL34, MXRA7, NEIL1, NNT, OIT3, PEMT, PIMREG, POLR1B, PPM1H, PREP, PRMT5, PTBP2, PURA, PYGB, QNG1, RAD18, RAP2B, RHBDL2, RPS15A, RPS6KA2, RRP1B, SAC3D1, SCRIB, SELENOT, SGPL1, SLC18B1, SLC25A37, SLC35D1, SLC60A1, SMAD6, SMOC2, SPTSSA, SRGN, STARD3NL, STON2, SUSD5, SYNRG, TENT5C, TEP1, TMEM116, TMX1, TNFSF13B, TOX2, TRIP12, TTC12, WDR12, ZBTB41, ZNF26, ZNF407, ZNF510, ZNF773

Column: 12957_2026_4546_MOESM3_ESM.csv--Unnamed_87
Genes (86): ACTN4, ADM5, ANKRD9, ANKS6, AREL1, B3GALT4, B3GLCT, B3GNT5, CAMK2G, CASP10, CCDC30, CCNB2, CCSAP, CDK7, CLASP1, CLDND1, DNMT3A, ECHDC1, EFNA4, ERCC5, FABP5, FRMD3, FZD8, GAPDH, GATB, GDPD1, HAS3, HOXD12, IBSP, IQGAP2, ISCU, ITGB2, KMT2C, LCORL, LGMN, LRRC14, LRRK2, LYN, LYSMD2, MASP2, NDUFAF6, NFAM1, NR2C1, NRM, NXPH4, PCNX3, PIGH, PLA2G2D, PLIN1, PLRG1, PPP2R5E, PRC1, PRSS16, PXYLP1, RALA, RARRES1, RNF125, RNF168, RPS6, RPSA, RUFY1, SCART1, SDHD, SERTAD2, SFT2D1, SHE, SLAMF1, SNRNP40, SSR3, STAT4, TLCD3A, TMED10, TMEM37, TMEM45A, TMEM86A, TNRC6A, TSSK4, VPS54, VTI1A, WSCD1, ZBED1, ZCCHC2, ZDBF2, ZNF184, ZNF281, ZNF805

Column: 12957_2026_4546_MOESM3_ESM.csv--Unnamed_88
Genes (102): ABRACL, ADD3, ANAPC15, ANO6, ANXA7, ATP7A, BAZ2A, BSPRY, C1GALT1C1, C2CD4B, C8orf82, CCDC8, CD38, CDCA2, CERS5, CHKB, CHTOP, CPAP, CST6, DHFR2, DPH5, DTD2, FAM107A, G6PC3, GAMT, GCDH, GCFC2, GJA1, HADH, HAUS7, HDAC10, HLA-DPA1, HMBS, HMG20B, IL18R1, INSIG1, ITGAX, ITPR1, KBTBD7, KLF11, KRTAP19-1, KRTCAP2, LARS1, LCA5L, LGALS1, LIN52, LMO7, LRCH4, LSP1, LYAR, MAL, MFSD6, MRPS28, MYC, MYOM1, NCOA1, NCOA7, NEURL1, NLE1, NSMF, NTNG1, OLR1, PABPC1, PCTP, PIK3C2B, PYGO1, RAB3D, RAD51B, RBM47, RIT1, RLBP1, RNF216, RPS18, S1PR4, SACM1L, SANBR, SCN8A, SGCD, SHC1, SLC25A33, SLFN12L, SOCS6, SQOR, SRP54, SULF1, SYNJ2BP-COX16, TASOR2, TEX22, TFAP2C, TGFB1, THADA, TM6SF1, TOM1L2, TPD52, TRPV3, UCHL5, UNKL, VSIG8, WDR53, ZBTB44, ZFHX4, ZNF846

Column: 12957_2026_4546_MOESM3_ESM.csv--Unnamed_89
Genes (81): AMDHD2, ANKRD50, ATF1, C3orf38, CARD9, CHKB, CMC1, COBLL1, CORO2B, CYC1, DCUN1D2, DENND10, DNAH14, DPP4, FAAH2, FBXO48, FER, FLOT2, GALNT7, GDF10, GPR108, HCLS1, HDAC9, HMGCS1, IP6K2, ITM2A, KIFBP, LETMD1, LILRA5, LILRB4, LRP11, MORN3, NDUFA13, NIN, NIPAL4, NUP107, PABIR1, PCNX1, PHETA2, PHLDB1, PIP4P2, POFUT4, POGLUT3, PPP1R16A, PRELID3B, PRKN, PUM3, RAD54B, RAP1GAP, RFFL, RPL26, S1PR5, SAE1, SCHIP1, SLC24A3, SLC24A5, SLC4A2, SLC60A2, SNCG, SPIRE1, SRP68, STAT2, SUGP2, TCN2, TCTN2, THSD4, TIMM10, TIPIN, TMED8, TMEM248, TRMT1L, TSC22D2, TULP3, UBN2, VSTM4, ZCCHC17, ZDHHC2, ZMYM1, ZNF287, ZNF8, ZNFX1

Column: 12957_2026_4546_MOESM3_ESM.csv--Unnamed_90
Genes (94): ADAM8, ADAMTS1, AKAP17A, AKIRIN2, ANAPC16, ANKMY2, ANKRD35, ARHGEF7, B3GAT3, BCL7A, CA2, CIPC, CISD2, COL5A3, COMMD5, DEPTOR, DESI2, DHFR, DSP, ECD, EMP3, ERO1B, FAM167A, FAM209B, FKBP3, FYRD1, GAS2L3, GBE1, GOSR2, GSPT1, GTF2A2, HIPK2, IL1RAP, IMPDH1, INSIG1, ITFG2, KIF16B, KIF3A, KLHDC7B, KLRD1, LAIR1, LRRC37B, LRRC73, MACC1, MAP3K13, METTL6, MMP24OS, MRI1, NCAPD2, NCF2, NDUFA5, NEFH, OTUB2, PHYHIP, PLXND1, POLR3G, PPP1R16B, PTX3, R3HCC1L, RAB5C, RAP1A, RBM25, RIMKLB, RNF126, RPL6, RUMY2, SAP30, SAV1, SH3RF1, SHC4, SLC25A35, SLC35D1, SMTNL2, SNX30, SPATA13, SUSD1, TDRD6, TEX53, TIMM8B, TIPE2, TLR5, TLR8, TM7SF2, TMEM41A, TNFRSF14, TSLIG1, TYW1B, UACA, VGLL3, VTN, ZNF503, ZNF587B, ZNF644, ZUP1

Column: 12957_2026_4546_MOESM3_ESM.csv--Unnamed_91
Genes (92): ACTG2, ADCY6, ATP6V1G2, ATP9B, BRIP1, C16orf54, C2orf92, CASQ2, CCDC61, CKB, CLN5, COQ3, COX7A1, CP, CPA3, CPTP, CYP4V2, DEF8, DLG5, DNAL1, DNMT3A, DPY19L2, DRP2, ENTPD7, EPB41L4B, FAM89B, FCN1, FCRL6, GALC, GCSH, GLRX3, GPR84, GTF2H2C, HMGCS1, HNRNPH2, HPGD, HS2ST1, IL12RB1, INPP4A, KCNK17, KRT80, LBR, LMLN, LRBA, LURAP1L, MAP4K4, MAX, MED6, MISO1, MTERF4, MTRR, MYO1F, NDUFS8, PAWR, PBLD, PLOD2, PNLIPRP3, PTPN12, PTPN2, PTPRM, PUS7L, RPAP1, RRS1, RTN4RL1, RYK, SCML1, SEC24D, SIK3, SLC25A19, SLC46A3, SOCS7, SPIDR, STK26, SYNCRIP, TCIM, TENT5A, THBS1, TMEM107, TMEM108, TSPYL2, TTC4, TTLL4, UPK1A, WDR35, WNT3, ZDHHC17, ZMAT5, ZNF169, ZNF214, ZNF410, ZNF669, ZNF836

Column: 12957_2026_4546_MOESM3_ESM.csv--Unnamed_92
Genes (82): ADD3, ADRA2C, AFAP1, ARHGDIB, ASPNAT, ATAD1, BBOF1, C11orf68, C5orf46, CD4, CD7, CD84, CD96, CENPK, CFAP68, CHERP, COL19A1, EDEM1, EIF4EBP2, ELOVL6, FAM149B1, FCRLA, FIGNL1, GNA15, GTF2E1, GTF2I, HCFC2, HIVEP2, HMGB2, HNRNPDL, IFI30, IMP3, KATNAL1, KCNE5, MBD1, METAP1D, MIGA1, MTMR12, NMNAT3, NOVA2, NSMCE2, NSUN2, NUMA1, OLFM2, ORMDL1, PODXL, PPARG, PPP1R21, PPP2R5E, PPP6R2, PTK7, RAB29, RAP1GDS1, RASGRP3, RNF19A, RNF44, RPLP1, RTL5, S100A11, SAFB2, SCD5, SEMA5B, SENP1, SHBG, SIGLEC11, SIGLEC12, SIGLEC5, SNAP29, SNX16, SPRED3, THAP8, THBS4, TRIP11, TRMT11, TTC8, UBE2Z, UHMK1, USP32, VPS26B, VPS8, ZNF285, ZNF736

Column: 12957_2026_4546_MOESM3_ESM.csv--Unnamed_93
Genes (88): A1BG, ABHD14A, ACAA2, ACACB, AKAP7, ALDH3A1, ARFGAP3, ATG9A, ATP1B1, BOC, C15orf40, C18orf54, C1D, CCDC50, CDK2AP2, CETN3, CHMP2B, COA1, CSNK1G2, CWF19L1, DDX39A, DES, DGKH, EIF3G, EIF4A1, ELMO1, FAM227B, FATE1, GDF15, GPR141, GTF2H2, H2AZ2, HDDC3, HS3ST2, IAH1, ITGB3BP, KLC3, KLHDC2, LAMA2, LIN52, LRFN4, MAPRE2, MARCHF8, MBD5, MET, MFSD11, MLF1, MORF4L2, MSANTD3, MTLN, NUCB2, PABPC5, PACSIN2, PBK, PCYT1B, PIGM, PLEKHF2, POLR3G, PPP6R2, PRKCQ, PXDN, RABGGTA, RDH13, RPS6KA5, RSRC1, SGPL1, SIGLEC10, SIK2, SLC30A7, SLC35F2, SNX1, SPATA25, SPTLC3, STEAP4, STON2, SUPT6H, THEMIS, TMEM74B, TOB2, TP53, TPK1, TVP23C, USP45, USP8, WASF2, WDR26, ZFP69, ZNF92

Column: 12957_2026_4546_MOESM3_ESM.csv--Unnamed_94
Genes (83): ACP6, ANKHD1, ARLN, ASAH2B, BANF1, BICD1, C1GALT1, CCDC191, CCDC77, CCR1, CHEK2, CLDN12, CNST, DDHD1, DISP1, DMXL1, EFNA4, EIF4A1, ELFN1, ELMOD3, ETFRF1, EVI2B, FBLIM1, GPHN, GPR173, GTF2H1, HCAR2, HLA-DMB, IL1R1, JUND, KIF16B, KNSTRN, LHFPL1, LPIN2, MAGED1, MAP1B, MAP2K2, MARCO, MCM4, MCM9, MRPL19, MS4A1, MSRB3, MTRR, NDUFAF1, PAN2, PANK1, PARD6A, PARP4, PCNX1, PEX6, PGM2, PLAAT2, PLCL2, PPARA, PRRG2, PYCARD, RALGPS2, RANBP6, RAP1B, RDH11, RPL8, SEC63, SIX1, SLC16A4, SLC46A1, SOCS1, SPINDOC, TFCP2L1, THRAP3, TMEM128, TMEM203, TMEM51, TSPAN32, VWA5A, XPNPEP2, ZBED4, ZBTB8A, ZMYM6, ZNF280D, ZNF544, ZNF800, ZNF814

Column: 12957_2026_4546_MOESM3_ESM.csv--Unnamed_95
Genes (83): ATG4A, BCAM, CAMK2G, CD52, CDIN1, CENPL, CRABP2, CSTB, CYTH1, DDIT3, DUS1L, ELK1, ERO1A, F13A1, FAM13A, FBXO43, FKBP3, GATD1, GPNMB, GRPR, HNRNPH3, IRF6, KCNQ5, KCNS1, KHDRBS3, KHK, KLHDC4, KLHL2, LEMD3, LIMD1, LMTK2, LYNX1, MAD2L1BP, MCCC1, MCCC2, MECP2, MTERF4, MYG1, NBPF12, NEURL3, PAK2, PDE6B, PDGFRL, PIGW, PLA2G2D, PLEKHO1, PLPP3, PPM1A, PPP2R3A, PSMA2, PTGR3, RAB28, RAB3C, RAB3D, RASD1, RDH14, RMND1, RNASEL, RNF144B, RPIA, RPS19, RPS6KC1, RRAD, RWDD3, SATB1, SIPA1L1, SNRNP70, SYTL3, TCERG1, TEP1, THYN1, TM9SF2, TMEM109, TRNAU1AP, WTAP, YWHAG, ZFP37, ZFP41, ZNF16, ZNF664, ZNF74, ZNF749, ZNF770

Column: 12957_2026_4546_MOESM3_ESM.csv--Unnamed_96
Genes (79): ABI3, ACSF3, ANAPC11, ANKRD36C, ASAP1, ATF7IP, BASP1, CCDC126, CD300LF, CD38, CIRBP, CLSTN3, COA6, DDR1, DUSP8, DZIP1L, FAM120B, FAM161B, GBF1, GINS2, GOLT1B, GPRASP3, GRIN3A, GRSF1, GTF2F1, GTF2H2, HINT1, HNRNPA1L2, KIAA1549, KLK6, L3MBTL1, LAMTOR1, LBP, LDHA, LNPEP, LZTS1, MED6, MFAP3L, MMP13, MND1, MRPL33, NRBF2, NSUN3, PCDH9, PLEK, PMM2, PPP1R21, PROS1, PRSS27, RAET1G, REXO1, RHOG, RPS13, RPUSD2, SASS6, SEC24C, SEPSECS, SF3A1, SLC24A3, SLC9B1, SPRED1, ST3GAL4, STAT3, STX18, SVEP1, TAS2R10, TOR1B, TRIM51, TUFT1, TXNDC12, VAMP4, VEGFA, WDR7, XPOT, ZNF277, ZNF3, ZNF32, ZNF649, ZNF792

Column: 12957_2026_4546_MOESM3_ESM.csv--Unnamed_97
Genes (83): ACVR1, ADGRG2, AMY2B, ANK2, ANKHD1, ANKRD61, ASL, BRCA1, C19orf18, C1QTNF6, CACNA2D1, CALU, CAPN1, CCNE2, CDC14B, CLCN3, CLDN4, DDX20, DNASE1L2, DYNLT2, EML3, EML4, ENAH, F2RL3, FAIM, FUT8, G6PC3, GAP43, GJC1, HAMP, HDGFL3, ITPKC, KIF6, KLF11, LCN2, LRP4, MCRS1, MNDA, NIBAN3, NKIRAS2, OTUB2, PCNT, PCSK5, PIGBOS1, PJVK, PMS2, PPP1CB, PRKCI, PSMG2, PTEN, PYROXD2, QKI, RABGGTA, RPS23, RWDD2A, SCAPER, SHOX2, SLC25A40, SLC30A1, SLC39A6, SMPDL3B, STEEP1, SYN1, TBC1D13, TIFAB, TK1, TLCD5, TMED2, TMEM161B, TNFSF9, TOMM22, TPBG, TRIP11, TTC21A, TTLL5, UBXN11, UCP2, VIM, WDR86, XPR1, ZNF441, ZNF671, ZRANB2

Column: 12957_2026_4546_MOESM3_ESM.csv--Unnamed_98
Genes (74): AFG2B, ARIH1, ARL11, B3GNT2, BCAP29, BICD1, BTLA, C19orf12, CDAN1, CHAMP1, CIAO1, CIT, CRACR2B, CTXN1, CYP39A1, DBF4, EXD2, F2RL1, FAM174C, FAM177A1, FBXO8, FKBP15, FLYWCH1, FPR2, GIMAP6, GPR171, GSTP1, HNRNPF, KLHDC2, LPAR2, MBNL3, MCCC2, MTCL1, MTHFSD, NCCRP1, NOVA2, NPNT, NUDT9, NXF1, ORC6, PHF12, PID1, PLS1, PPP1R14C, PRRC2A, PTGFR, QTMAN, RAB2A, RASL10A, RBIS, RFC4, RPF2, RPL37A, RPL41, SEMA6D, SENP5, SH2D3A, SH3TC1, SLC12A2, SLC35G1, SMPD2, STARD13, SUN1, SYNJ2BP-COX16, TAF12, TECTA, TRAPPC2B, TRIAP1, TRIB2, TTLL12, UAP1, UEVLD, ZNF148, ZNF638

Column: 12957_2026_4546_MOESM3_ESM.csv--Unnamed_99
Genes (88): ACCS, AFMID, AP1M1, APLP2, ARF3, ARF6, ATP5PF, BMPR1A, C4orf33, CBX5, CCDC121, CCL28, CD19, CDA, CDR2, CHMP3, CHTOP, CNPY4, COG7, COXFA4L2, CYP2D6, DGKZ, FBXW7, GPAA1, GPR161, HEXB, HINT1, HIRA, HMGN1, HPSE, IFRD1, IL12RB1, JAML, KATNBL1, KIAA1958, KIFC2, LCA5L, LIG3, LRP12, METTL25, METTL2B, NSUN4, NUBP1, NUP153, P2RY10, PCGF5, PDK1, PNLIPRP3, POFUT4, PPP3R1, PRICKLE2, PRIM1, PTK6, RASSF9, REPS1, RPS25, RSL24D1, SCN4B, SCNN1D, SEC11C, SIX1, SNAI3, STK24, SYPL1, TAS2R4, TBL1XR1, TENM3, TLK1, TMEM179B, TMEM260, TMEM267, TMEM89, TOX, TREML2, TRIR, TUBA1A, TVP23C, UBE2J1, VPS13C, XPO5, ZC3H7B, ZNF287, ZNF34, ZNF670, ZNF804A, ZNF829, ZNF84, ZSCAN5A

Column: 12957_2026_4546_MOESM3_ESM.csv--Unnamed_100
Genes (85): A1BG, ABCD4, ABHD3, ABHD8, AFF1, ALDH18A1, ALDOC, ARHGEF5, ATP5MG, BLNK, C10orf95, C12orf57, C1GALT1C1L, C20orf144, CARD11, CASP6, CASP8, CATSPERH, CAV1, CCR2, CDC26, CEP131, CEP43, CERKL, CPSF1, CSTB, CTSF, CTSZ, CYB5A, CYP2D6, DEF6, DHH, DRC2, EIF4G1, ELP6, ENTPD7, EPS8L1, EWSR1, GJB2, GSTM5, GYG1, HECTD2, HMCN1, HOXD9, IP6K2, ITPRID2, JSRP1, KAT2B, KDM3A, MACIR, MAN2B1, MCM8, MNS1, MS4A14, NEMP1, NOL4L, OLFM2, OLFML2A, POLR1H, POLR2D, PPM1A, PPP1R2, PROB1, R3HCC1L, RASAL2, RBM20, REM1, SLC25A5, SMAP1, SNX29, SP1, SPAAR, STX3, SUGP2, TCL1A, THAP1, THUMPD2, TMEM168, TMEM184B, TMEM87B, VAV3, VPS33A, WSB1, ZKSCAN5, ZNF627

Column: 12957_2026_4546_MOESM3_ESM.csv--Unnamed_101
Genes (74): AKIP1, ARHGAP19, BLK, CCDC78, CCNI2, CD48, CD96, CEP112, CLPB, CNPY2, DDX3Y, DMAC1, EEF2, EIF4EBP2, FAAP24, FERRY3, FKBP14, GMNN, GNPNAT1, H3-3A, HSF4, HSPA1B, IFT54, ILF3, ING4, INHBA, INTS11, LASP1NB, LGI4, LRRC17, MDFI, MEOX1, MGAT2, MINPP1, MRPS12, MSL2, NAGLU, NAXD, NIPA1, NMRK1, NR1H3, NSD2, NUP35, PELO, PEX11G, PPIL3, PPP3CA, PRDX1, PRR7, RAD1, RHOBTB3, SACK1G, SAP30BP, SLC12A2, SLC44A1, SMIM8, SORT1, SPTA1, SPTLC3, SULF2, TAB1, TACC1, TNFRSF13B, TRIP4, TTC23L, UBE2A, YIPF4, ZBTB24, ZKSCAN1, ZNF555, ZNF639, ZNF655, ZNF691, ZNF700

Column: 12957_2026_4546_MOESM3_ESM.csv--Unnamed_102
Genes (80): ABITRAM, ADCK2, ADGRG5, AKR1C2, ANKAR, ARMCX5-GPRASP2, ASB14, ATL2, ATP6V1B1, ATPSCKMT, BTRC, C19orf38, CA13, CAAP1, CHIC2, DDIT3, DDX11, DPP3, E2F5, ENO3, FAM13B, FOXO3, FUT8, GAS6, GIMAP1, GNS, GRAMD4, HDGFL3, IGFL2, IGFLR1, ISOC1, LRRC46, LY6H, MACROD2, MPZL1, NFKBID, NFKBIE, NIFK, NUP214, PBLD, PCF11, PLPP1, PRKCQ, PSMD1, PSMD11, PTPRD, RAB4A, RASGRP4, RC3H1, SCAND1, SCRIB, SDCBP2, SDHAF3, SELENOK, SELENOT, SGPL1, SKP2, SLC10A7, SLC25A42, SLC9A7, SP140, SRBD1, SYNE4, TAGAP, TAS1R3, TFCP2L1, TFIP11, TICAM1, TOGARAM1, UBE3D, USP42, VPREB3, WASHC3, WRN, ZBTB10, ZBTB12, ZNF22, ZNF233, ZNF609, ZNF674

Column: 12957_2026_4546_MOESM3_ESM.csv--Unnamed_103
Genes (71): ADO, AKR7A3, ANKRD44, ARHGAP28, ARMC2, ARRDC1, BORCS8, BTBD8, CADM4, CCNI, CDKL1, CHST3, CLCA2, CNTRL, CYRIA, DERL1, EXD2, EXD3, FBXO31, GGTA1, GIPC3, GJA4, GMIP, HAS3, HEXB, HLA-DQA1, HPRT1, IL1RN, KIF24, LHFPL2, LYNX1, MAP2K6, MED24, MED30, MIER1, NDUFAF2, NEURL2, NLGN2, NR2F1, NSRP1, PANK1, PASK, PFDN5, PGK1, PIGF, PLA1A, RAB11FIP4, RNF135, RNF168, RNF5, RPL37, S100A10, SDCCAG8, SELENOH, SFI1, SLC35A5, SMAD1, SNRNP27, SNX3, SRSF6, SYF2, TACSTD2, TNFRSF13C, TRIM41, TRPM2, UBE2QL1, VPS41, VRK1, ZNF268, ZNF396, ZSCAN25

Column: 12957_2026_4546_MOESM3_ESM.csv--Unnamed_104
Genes (74): AGFG1, AOAH, AP1S2, ARL6, ATP2A1, BACC1, BMP2K, BOP1, BSPRY, CCNB2, CD70, CDK9, CPXM2, CUTC, CXCL12, DCAF16, DIPK2A, DIXDC1, EPCAM, EPM2A, FAM151B, FXYD5, GDPD3, GGCT, GHDC, GLRX2, GPSM1, H2AZ1, IFT38, ING1, INPP5A, IWS1, KAT5, KCNMB1, L3MBTL1, MACIR, MICU1, MLH3, MOAP1, MYLK, NBPF26, NDUFA7, NSMAF, PCGF5, PGAP1, PMAIP1, PSMC3IP, PTCD2, PTK2B, PTPRR, RAB27A, RBFOX2, RPL7A, RSL1D1, SEPTIN6, SLBP, SLC35D4, SPIB, SRI, SRRD, SRSF9, SRXN1, SYVN1, TAF1C, THY1, TMEM260, TOP2A, TUFT1, UQCC2, VILL, VRK2, WDR17, WDR53, ZNF70

Column: 12957_2026_4546_MOESM3_ESM.csv--Unnamed_105
Genes (70): AAGAB, ABCD4, ABHD14A, ANAPC2, APOO, ARHGEF25, ARL4C, BAHD1, BCL2L2, CASP5, CD28, CD63, CDCA2, CEACAM19, CLIC4, COPZ1, COQ8B, CPB2, CTDSP2, DMRTA1, DNAJA3, DNAJC14, EIF5A2, ERRFI1, FBXO3, FRY, GABRD, GABRR2, GDI2, HSD17B4, IRF8, MAP3K4, MBD4, MFSD2B, MIF4GD, MIPOL1, MYO18A, NEBL, NEGR1, NR6A1, NUDT8, PAQR3, PCNA, PHLPP1, PLIN1, POLR2E, PRDX5, PYROXD1, RAB9A, RHOBTB3, RPS6KA1, RSPO3, SERPINA3, SFRP4, SIGLEC7, STARD3NL, STK4, SUN2, SYTL1, TBCCD1, TOB1, TPBG, TRIM56, UBXN2B, UMAD1, UNC80, ZBTB32, ZC3HAV1L, ZFPM2, ZNF684

Column: 12957_2026_4546_MOESM3_ESM.csv--Unnamed_106
Genes (78): ACY1, AGO2, ALMS1, ANKRD55, ARG2, ARSB, ASAH2B, BMAL2, C3orf70, CAMK2G, CDC42EP4, CDCA7, CDK5RAP3, CHCHD7, CHIT1, CHMP1B, CLCC1, DEMA1, DKK2, DOK3, ECM1, EPC1, ERCC6, FAM111A, FBXO45, FGD2, FIBP, GNPNAT1, HLA-DOA, HLA-DPA1, HS6ST1, HSPH1, ISOC1, KLF5, KLLN, KRT23, MAPK1IP1L, MED19, MEF2B, MICB, MYL6B, NAT8, NFKBIA, NIPAL4, NNAT, NOM1, OGFRL1, OSTC, PIGA, POLRMT, POPDC2, PPIL3, PPP1R14C, PPP2R5A, PRXL2C, RAP1GAP2, RGS4, RNF130, RPS7, RTN4IP1, SGIP1, SLC30A4, STAMBP, SYTL4, TBC1D10A, TBC1D7, TCHP, TIFAB, TMIGD2, TOPBP1, TRIM26, TSC22D2, TSSK3, UTP15, XRCC1, YAF2, ZC2HC1C, ZNF835

Column: 12957_2026_4546_MOESM3_ESM.csv--Unnamed_107
Genes (62): BCR, BTLA, C8orf33, CACNB1, CALM1, CCNB1IP1, CD37, CDHR3, CKMT1B, CKS2, CMC2, DLG1, DMAC2L, EPB41L2, ERBB3, FAM114A1, GEMIN8, GGNBP2, GIMAP7, GPAM, HCLS1, HLA-DQB2, HLA-G, HMGXB3, HTRA4, ING5, KRABD5, LAD1, MAP3K10, MATN3, MIIP, MRPL16, MTERF2, NIPSNAP3B, P2RY1, PIK3R4, PLSCR3, PMEL, PPP2CA, RABGAP1L, RALA, RIPK3, RPS18, RSPH3, RUMY2, SARNP, SERPINI1, SLC16A2, SLC25A16, SLC9D1, TCEAL4, TECR, TJAP1, TMEM41A, TOGARAM1, TP53TG5, VCAN, WDCP, WNT4, YWHAH, ZNF32, ZRSR2

Column: 12957_2026_4546_MOESM3_ESM.csv--Unnamed_108
Genes (73): ATL1, BRMS1, C11orf24, C11orf91, CCDC57, CCPG1, CD226, CD302, CDC42BPG, CDKL2, COL1A1, DHX32, DNAI4, DNAJC2, DNMBP, DOHH, DRC2, DSP, E2F8, EMCN, ERAP2, ERCC8, FRMD6, HOXA13, IDH1, IDS, IGSF10, KLF11, L3MBTL3, LBH, LBR, LHFPL2, LRCH3, LYVE1, MAP10, MPPE1, MTIF3, NISCH, OLFML2B, P2RY13, PGRMC2, PICALM, PIGF, RABEPK, RGPD8, RNASE2, RNF216, RP9, RPS27A, SEC24D, SH2D2A, SLC15A2, SLC22A3, SLC33A1, SMARCB1, SPATA24, SUPT16H, SYN3, THRB, TIPE2, TLR7, TMEM229B, TSPYL1, TXNDC11, UBE3B, UTS2B, WNT6, ZFAND3, ZFP1, ZNF501, ZNF524, ZNF708, ZNF746

Column: 12957_2026_4546_MOESM3_ESM.csv--Unnamed_109
Genes (71): ADPRH, AKAP5, ALG13, ATP6V1D, BLOC1S2, C20orf204, CASS4, CCL13, CHRAC1, CHRNA6, CHST14, CLPB, CNKSR2, CPA3, DCBLD2, DENND2D, DIAPH2, DTNB, FAM111B, FAM151B, FAT2, FIG4, FNBP1, HMCN1, HMGB2, IPO7, ITPR3, KIF21A, LRRC39, LRRC8A, LYSET, MORC2, MRPL11, MRPS28, MYO1F, NME7, PDCD6IP, PODN, POLE, POM121C, PPP1R16A, PROSER1, RBFOX2, RBM43, RETREG1, RNF217, RPS15A, SEC24C, SEMA3G, SETD3, SHLD3, SLC25A13, SLC35A2, SPAG4, SUMO1, SYCP2, TAGLN2, TAOK1, TFR2, TIMP4, TMEM161A, TSPAN12, TXK, ULK1, WASHC2C, WDR46, YEATS2, YJU2B, ZNF200, ZNF512, ZSCAN30

Column: 12957_2026_4546_MOESM3_ESM.csv--Unnamed_110
Genes (72): ANKRD13A, ARR3, ASCC1, ATP9A, BRD3OS, CCDC39, CD209, CD300LB, CD63, CD7, CDK2AP1, CDPF1, CENPH, CEP128, COMMD5, CTXND1, CYP20A1, DHRSX, DLL1, DYRK2, EHF, EHHADH, EIF4H, ETFDH, EZR, FCER2, FNDC3B, GDAP1, GDF9, H3-5, HERPUD1, HSD17B4, IL18BP, IL7, IMPDH2, LAMP3, LITAF, MEF2C, MR1, MTMR10, ODC1, PAG1, PBK, PELI1, PILRA, PIP4P2, PLCXD2, PLEKHM3, POU3F1, PPM1F, RANBP10, RASSF10, RECQL4, ROR2, RPS6, SLC35G1, SLF1, SNAPC2, SSNA1, SYT17, TBCC, TEKT3, TP53INP1, UBN2, UPF3A, VEZF1, VPS8, VRK1, WDR11, WNT9A, ZBTB14, ZNF572

Column: 12957_2026_4546_MOESM3_ESM.csv--Unnamed_111
Genes (66): ANKMY2, ANKRD36C, ARSB, ATP10D, BIK, C19orf53, CANX, CD79A, CEP97, COL16A1, CTBP2, CYBA, DAAM1, DCAF11, DEMA1, DHFR, DHRS12, DONSON, FBXL5, FGL2, FOXO1, GMDS, GPN1, GRAMD1C, GSE1, GTPBP4, IFI16, ITGAD, KCNQ1, KLC3, KNSTRN, LAMTOR2, LAPTM4A, LHX6, LRRC74BNL, LUC7L, MAGI2, MCM2, MLF1, MMP10, MRPS25, MTRES1, MUS81, NAP1L5, NDST2, NLGN2, NOS3, NSG1, P2RY8, POFUT4, PPT2, RDH16, S100A14, SERINC3, SHISA3, SLC17A5, SP4, SSH1, STARD9, TDO2, TLK2, TUBA3D, WNT2, ZNF132, ZNF493, ZRANB1

Column: 12957_2026_4546_MOESM3_ESM.csv--Unnamed_112
Genes (65): ADGRG5, AIM2, AMY2B, ANKMY1, ATP2A1, BLTP3B, C1orf35, CCL3L1, CNBP, CNIH4, CRTC1, CTBP2, DTX3L, EGFR, ESYT2, FBXO43, FLT4, GULP1, HK3, HMGXB3, KCNK6, L3HYPDH, LYG1, MARCHF3, MMP1, MOAP1, MOSMO, MRPS30, MYH7B, NASP, NPIPB4, NUBPL, OR51E1, PIGX, R3HCC1L, RBP5, REV3L, RIBC2, RPAIN, RPL26, RPL27, SART1, SFSWAP, SHMT2, SMARCD3, SNCA, SPDYE18, SPIDR, STAB1, SYNE3, TBC1D24, THAP6, TJP1, TKFC, TNFRSF10D, TNFRSF18, TNFSF11, TOR3A, TTC38, TXNL1, VWA7, ZBTB22, ZBTB8A, ZFR, ZNF33B

Column: 12957_2026_4546_MOESM3_ESM.csv--Unnamed_113
Genes (72): AFG1L, ALDH18A1, ANKRD27, AQP5, ARHGAP19, BBS9, BCL2L2, BRD9, C10orf143, CCR5, CD302, CD99, EAF1, EGFL7, FAM181B, FBXL6, FCAR, FCER1A, GAB1, GGH, HCAR2, HOMER3, HSD11B1, IRF4, ITGAV, LCP1, LMO4, MAF, MCU, MITD1, MMP25, MND1, MOB3A, MRAS, MS4A1, MYO5A, MZT2B, NECTIN1, NPIPB2, NRBP2, NUDT12, OSBPL7, PCGF3, PCMTD2, PDE8B, PDHA1, PEX11B, PIGB, RARA, RBM34, RGL2, RNASEH2B, RPLP1, RPS14, RUMY4, SLC6A6, SPATA31H1, SPATA7, SS18, TCAP, TGFBI, TMCC1, TRPC1, USO1, UTP18, WHRN, WLS, WSB2, ZDHHC14, ZNF182, ZNF326, ZNF485

Column: 12957_2026_4546_MOESM3_ESM.csv--Unnamed_114
Genes (70): ADAM19, ALAD, ALCAM, ARHGAP25, ARL6IP1, BCDIN3D, C10orf95, CASZ1, CCDC200, CFL2, CHST11, CLTRN, CPT1B, DBP, DBR1, DIAPH2, DLX3, DNAJC17, DTYMK, EHBP1L1, EIF1AY, EIF3G, EPHB4, FAM168B, FH, GTF2I, INSR, IRF6, KCNIP3, KDM1B, MAP3K1, MAP7D2, MAPK1IP1L, MCTP1, MCU, MED10, METTL22, METTL26, MFSD8, MLLT11, MMP11, MYCBPAP, NACA, NFYB, NRL, NSMCE2, NUP160, PBLD, PGM2L1, PPP2R3A, PPRC1, PSMG4, PTK2B, RFC5, RNASET2, RSPH4A, SCAF1, SERAC1, SLC18B1, SMO, SPNS2, TCF7, THAP9, TIMM23B, TRIM24, TUBD1, UBLCP1, UNG, VAPA, XPO1
